Paper: PMC12342758
Source: Rummagene, which extracts columns of genes from supplementary tables. Genes are given as human symbols even where the study used another organism, and not in the table's order.

Column: qzaf027.nxml-Table_2-Unnamed_0
Genes (16): ARID1B, ATR, BIRC3, CCND1, CDKN1B, CHD8, CREBBP, DNMT3A, JAK2, LTB, NOTCH1, PCLO, PRKD2, PTPRD, SYNE1, ZRSR2
